Paper: PMC5789818
Source: Rummagene, which extracts columns of genes from supplementary tables. Genes are given as human symbols even where the study used another organism, and not in the table's order.

Column: 41598_2018_Article_19351.nxml--Unnamed_1
Caption: and Methods, in order to get more insight into their nature and functions. Table **1**  Importin beta-1 interacting factors with mitotic functions: literature-driven selection(a)Protein IDQ14974KPNA2IPO7P62826RANGAP1RANBP1P49792UBE2IP07437NUSAP1O43684P62258P08238HSP90B1P19338P23396P07910HNRNPKHNRNPUQ9UMS4EWSR1RBM14KHDRBS1ERHALYREFP17844DDX17P13639Q92522Q15149ACTG1ACTBIQGAP1Q00610TFGQ06830
Genes (19): ACTB ACTG1 ALYREF DDX17 ERH EWSR1 HNRNPK HNRNPU HSP90B1 IPO7 IQGAP1 KHDRBS1 KPNA2 NUSAP1 RANBP1 RANGAP1 RBM14 TFG UBE2I
